Gene lists read by software from the paper's tables and supplementary files (Rummagene). Names were converted to human gene symbols, whatever the organism studied; row order is not kept.

Genes (10): EGFR MET CDK2 IGF1R LCK FGFR1 AKT1 MAPK3 KDR SRC
Column: v1.xml-Table_8-Kinase

Paper: PMC3427755
